Paper: PMC9618568 (part 43 of 47)
Source: Rummagene, which extracts columns of genes from supplementary tables. Genes are given as human symbols even where the study used another organism, and not in the table's order.

Column: 41467_2022_34255_MOESM5_ESM.xlsx-DCT-Unnamed_0
Caption: Supplementary Data 2
Genes (827): SGK2, BNC2, STK32B, TMEM232, PEAK1, CTNND1, DEFB1, VPS13D, NNMT, KCNIP4, CRISPLD2, NALF1, PLPP1, PFKFB3, STXBP4, RNF19A, SUGCT, LHFPL6, PITPNC1, NCOR2, DDAH1, SLC12A1, RFX2, FBXL7, EFCAB13, LRCH1, USP31, GALNT11, PTH1R, ANTXR1, RERG, FRAS1, PALM2AKAP2, PICALM, CSGALNACT1, IL6ST, ZBTB20, KAZN, SH3RF1, MEIS2, BLNK, RASAL2, SDC2, HIVEP1, MYO1E, LRP1B, UGT2B7, SMARCA2, CCDC12, HSPG2, PPARGC1A, PCDH9, CDIN1, ZFHX3, PDE4D, SEMA3C, HMCN1, EEF1A1, CDK6, PKHD1, NR2F2, SNTB2, ADGRG6, KLHL29, ARGLU1, LRP2, ANO6, LRRK2, TANK, RAB8B, PRUNE2, CACNA2D1, NR3C2, FILIP1L, DOCK4, MYRFL, HLA-A, TNFRSF11B, GPR132, COL4A2, AKAP13, LARGE1, ANKRD44, PTPN1, DGKH, PLSCR1, AKT3, RARB, YBX3, TPM1, ETS1, RAB31, MYO15B, INSR, HPN, KLF6, ADGRF1, CCDC178, HERC3, SLC4A7, SEMA5A, FSTL1, CLASP1, FAAH2, RIMBP2, PTGER3, PAPPA2, NAV2, SAMD4A, ZNF331, PRKG1, SOD2, ARHGAP21, PTPRO, ELOVL7, LTBP3, TMPRSS4, PDE3A, DIP2C, MSN, PALLD, EPS8, PLEKHA5, SPATS2, FOXP2, KCNJ15, CD44, CBR4, CDC14A, TNS1, IQGAP2, TRABD2B, SKAP2, PLEC, RALYL, SCNN1A, PLEKHH2, GPRIN3, NFKBIZ, CMTM4, SIPA1L1, RCAN1, RCAN2, PTPRM, FRY, EBF1, MAGED1, EPB41L2, EPHA7, PLCL2, SOX5, RETREG1, TMEM52B, SPTAN1, ERRFI1, CCNL1, ACSL4, SVOPL, CREB5, BCL2, FRK, OGDHL, TBC1D9, RHOQ, LDLRAD4, NRG3, KCTD1, PCCA, CDH6, DMXL2, RAP1B, NAMPT, FOS, UGCG, ABCB1, TRPM3, GPCPD1, DCBLD2, SLC8A1, OPHN1, SIM1, ITGB1, DAB1, ACOT11, SCML1, ARPC2, SRGAP1, SNX30, SERINC5, ACACB, ARHGEF38, ITGB6, SCN7A, EPB41L1, TNFSF10, JUND, ABCC5, LPP, FREM2, WNK4, RAB3IP, ROR1, CD55, OSBPL10, OBSCN, BACE2, SLC14A2, CCND3, FRMD4A, EFNA5, ACSM2A, RAI14, TPCN1, LHFPL3, WDR72, ITGAV, EPN1, GULP1, TP53BP2, LRP6, YAP1, COL12A1, SFXN5, ZDHHC14, ZFAND5, GHR, CPEB4, ACVR1B, MGAT4A, DACH1, MLLT3, ASAP2, DOCK8, RAP1GAP2, KIFC3, PLOD2, SNX29, PRKCA, KCNC4, ARNT2, TMEM164, ZEB1, STK39, TRPM7, KCNQ1, FREM1, SSBP2, ICA1, FNBP1, PDE7B, B4GALT1, PRKAG2, TRIO, ARHGAP8, SPIRE1, SLC25A12, SESTD1, ARHGAP10, FCHO2, CMIP, ABCC4, COL4A1, PLXNB1, CDH16, RUNX1, SPPL2A, SCN3A, STK32A, ZMAT1, NR6A1, MAP2, PBX1, ACTR3C, CNNM2, NECTIN2, ARHGAP5, DISC1, RAPGEF5, LMCD1, CCDC171, CGNL1, KALRN, MSRB3, ABCA5, ANK2, DSTN, ACTN4, STIM1, DIAPH2, PACRG, STK38L, NFIB, SLC45A4, PARP8, WWC1, RRAS2, PAPSS2, TOX, VCAN, CACNA2D3, KIF13A, CBLB, TACC1, MYH9, ZFP36L1, VAV3, ACTG1, CAMK1D, RGL3, HOXD10, ARHGAP24, METTL25, IQCJ-SCHIP1, IVNS1ABP, FXYD2, TCF4, LSAMP, CASR, COL5A2, CEP112, CLU, PDLIM5, TRAK1, PLA2G12A, SMIM8, ELL2, RNF145, GTF2IRD1, RBFOX1, AGBL4, PTPRJ, MFHAS1, MGAT5, DLG2, PDE10A, SUSD1, PIGR, NXN, LRRC28, PPFIA2, HIP1, KITLG, COL4A4, PLCB4, TRPC1, TGFBR1, MTMR10, ABR, SPAG16, SLC26A7, TPST1, RNF10, GLDC, GPC5, DTNA, KIF26B, ARHGAP42, ARL15, CFLAR, FGFR1, ARID4A, PATJ, PRICKLE2, TLE4, GCNT2, DNER, ZNF704, ACTN1, SLC25A37, RBMS3, RAPGEF1, OSBPL3, ATRN, HDAC9, MSH2, MYH10, VMP1, ARFGEF1, ABCA10, RNPC3, SNRK, ITGB8, TPK1, ASXL3, USP24, WWTR1, ABCC3, STAM2, CLSTN2, GABARAPL1, TRHDE, ALCAM, ENAH, CNTN4, MYO5C, EVA1C, EVL, FAM20C, CAMK2D, STARD13, EPAS1, MPC1, CACNB4, CFAP70, UNC13B, EGFR, RNF144B, NPAS3, THBS1, ATP6V0A4, TFPI, WTAP, PDE1A, MCTP2, HIVEP2, SLC20A1, SGIP1, DNAAF9, PTPN3, MYLK, PLEKHA7, CPM, RANBP2, GRB10, TSPAN5, SIPA1L2, ATP13A3, PDE1C, DPY19L2, ITGB5, SLC2A9, ZBTB16, SAT1, SLC16A12, CEP170, KLHL13, PTPN13, LGR4, PSD3, KIAA1958, YPEL2, HIF1A, KANK1, ZSWIM6, ATL2, RNF213, APBB2, TOX3, TPM4, MACF1, FOXN3, MMP7, SUCLA2, BMP2K, RNF217, CA12, NDRG1, IGF2BP2, PGCKA1, PAQR5, TGFBR2, HSD11B2, CACHD1, MAP3K5, LTBP1, DLC1, BMPR2, UBE2H, MAL, LNX1, MALT1, TFCP2L1, FYB2, LLGL2, MROH7, NOTCH2, TFDP2, STPG2, GSAP, SLC25A29, NCKAP5, SGCE, ARRDC3, ASAP1, SETBP1, PPP1R12B, CDK19, CLIC4, MYCBP2, SPIN1, ZEB2, FOSL2, CD59, DCDC2, ZNF385D, FUT8, MIDN, OGT, TPD52L1, ZNF462, CYTH1, L3MBTL4, DENND5B, CAB39, ARHGEF18, ABLIM1, TPD52, ELOVL5, MAP4K4, FGF14, AKAP12, EEA1, GMDS, MAP7, DEPTOR, WNK1, COBLL1, DMD, SLC39A11, CACNA1C, RAB1A, CAPZB, TSGA10, LIMA1, LAMB1, CRYBG1, BARX2, RPS6KA2, B4GALT5, CASZ1, CDK17, ACTB, INPP4A, MAPKBP1, RUFY3, NR1H4, CHP1, MTX2, ZHX2, IL18, CLIP4, PHLDB1, DYNC2H1, ARHGAP26, EMP1, FMNL2, ANKRD36C, FGF13, ROCK2, CDH2, LRBA, CASK, PISD, DSCAML1, QTMAN, PIK3C2G, HOXD3, PPM1H, SAMD5, XKR6, ELF3, FKBP5, DENND5A, PTPN12, ADGRL2, AHR, AFF3, PPARG, SLIT2, EYA3, CHRM3, HRH1, GDA, PLEKHA2, CORO1C, CELF2, JADE1, CAMKMT, FGD6, TNFAIP8, CCN1, PLA2R1, PABPC1, NINL, PIK3R1, CCSER1, LHX1, SULF1, FHIP1A, PPP2R3A, GNB1, MYOF, COL8A1, TMTC1, BAZ1A, JARID2, TSPAN9, MTERF1, EFHD1, ATP6V0A1, SFMBT2, GRB14, SDK1, CTTNBP2, RPL13, GRB2, IPCEF1, NEGR1, GPC6, SLIT3, SNX10, PLPP3, ATP1A1, DOCK11, IQCK, GRAMD1C, RHEX, FHIT, TSHZ2, TMTC2, ERBB4, PRKCQ, SLC4A4, COBL, RRBP1, ESYT2, PPFIBP1, RALGPS1, PDE7A, MAGI2, SLC12A3, NOX4, PARD3, PER1, DLGAP4, CHD3, WIPF1, USP36, CPEB3, KCNT2, CTSD, EGR1, STX12, MYO9B, DYNC1H1, CDC42SE2, BHLHE40, PSAP, ATP6V0E1, SLC22A15, NR4A1, AP2A2, RUSC2, TNC, PKP4, ATF3, CLCN5, TLE1, LIMCH1, SLCO3A1, RNF150, KLF7, GSE1, COL18A1, ATP1B1, TIMP3, GIT2, STRBP, BACH2, ATP1B3, SDC4, GLCCI1, BCKDHB, FHL2, GALNT14, SCN2A, ZHX3, OSMR, DLGAP1, CALD1, UVRAG, TGFBR3, NRP1, SGPP1, TBC1D4, BBOX1, EXT1, ZNF44, SKAP1, PRICKLE1, PLEKHG1, CCN2, KCTD8, NFKB1, COL4A5, GAB2, FMN1, MSI2, COPG2, CACNA1D, AIF1L, TNIK, ROBO2, SUSD6, ALG13, TNS3, SP100, TENM3, ABCC1, KCNJ1, PCED1B, ABI3BP, GAB1, AK3, KCNJ16, BMERB1, UACA, RHOBTB3, FBXW8, CEMIP2, PLXDC2, CHL1, PRDM16, SORBS1, ESRRG, MYO1B, PLEKHA1, HNF1B, DNAH7, SPAG9, FOXO1, MICAL3, PACS1, AFAP1, ITGA3, LITAF, MYO6, NOS1AP, DPYD, FAM107B, EXPH5, HOXB3, FERMT2, AASS, MACROD2, NR3C1, ATP11C, ADK, PAX8, FGD4, PELI1, ITGA2, SULT1C2, ANKS1B, NRG1, EHBP1, ERMP1, SEMA6A, RGS12, FIGN, VPS37B, PDLIM1, TMEM178B, ATP8B1, DOCK7, SLC38A2, CNN3, DOCK5, EZR, NPNT, NCOA7, NHSL1, CHIC2, FOXO3, COQ4, MLXIP, ADAMTS16, PAPPA, AUTS2, SLC16A10, PTPN4, WSB1, PCDH7, PIP4K2A, CRIM1, TNFAIP2, OXR1, WDFY2, SLC2A3, SOX6, TRMT9B, CREB3L2, CYS1, NAALADL2, RBBP8, FCHSD2, ITGA1, MBNL1, PBX3, NFIA, FAM171A1, NBEAL2, RHOBTB1, TRIM2, CTNNB1, MCF2L, ARHGEF10, RERE, SNED1, LDB2, RNF24, TTC39B, MECOM, CMTM7, TTC28, ARHGEF3, ACSM3, COL4A3, GRHL2, GBE1, PTPRD, DNAH14, ETV6, HIPK3, HOMER1, THSD4, CFAP221

Column: 41467_2022_34255_MOESM5_ESM.xlsx-CNT_PC-Unnamed_0
Caption: Supplementary Data 2
Genes (1055): ITGAV, SNTB1, ZEB2, MAP2, CRTC3, CAMK2D, SH3RF1, RNF213, RHOBTB3, FAT1, NRG3, BABAM2, GTF2IRD1, LGR4, BARX2, GPC4, TNC, CEP112, RDH10, TMC4, VCAM1, FRMD4A, ACTN1, CELSR1, ARHGAP18, MAGI2, LAMB1, FAM171A1, SLC38A2, APP, BHMT, NALF1, PLEKHA2, FOXP2, HACD3, RAB40C, UNC13B, GPC6, KLF12, VCAN, PTPRG, KRT19, ZNF208, TEAD1, CALCRL, EFCAB13, MSI2, RRAS2, SYTL2, DCBLD2, ITGA2, AFMID, SUGCT, BMPR2, FGFR2, ZFHX3, TOX, MSN, PGAP1, KCTD8, ADGRG1, AAK1, MAL, UBE2D2, SGK3, PPP1R13B, STK38L, CPEB4, ZDHHC14, PFKL, ANKRD36C, WBP1L, CDK17, CADM1, MITF, GRHL2, DENND5B, ARHGAP29, ZEB1, CPNE8, BRAF, H3-3B, SLC45A4, PLOD2, SEC14L1, CTTNBP2, GLS, TANC1, TMTC1, GALK2, TENM3, PPP1R12B, LRP2, NAMPT, ERRFI1, REV3L, NRP1, MIDN, PIK3C2G, PLPP3, FREM2, DCDC2, SIPA1L1, TTC28, FXYD4, FMN1, SFMBT2, ANK2, ATF7, ZBTB16, ATP10D, TENM1, TNFSF10, KCNJ16, NPAS2, DLGAP1, SAMD5, SLC16A5, ARHGEF10, LSAMP, RAPH1, KCNJ15, FRK, PDLIM1, MAP3K15, DZIP3, KLF7, THSD4, FHIP1A, PITPNB, LUZP1, PDZRN3, GALNT11, TFPI, ITSN1, SGPP2, EYA4, MTCL1, GRIP1, SCFD2, PHF14, NF2, NOS1AP, ACTB, TNRC6A, QKI, BACH2, CPM, DPY19L2, LNPEP, TTC3, SORBS2, ROR1, CCDC50, STIM2, CACNA1C, PDK4, NMD3, INSR, TOM1L2, MGLL, MECOM, PTPRJ, CHL1, TSC22D2, MYH9, HECTD1, MYO1D, GLCCI1, JMY, BNC2, EHD4, DAAM1, ATP1B1, HERC3, MBNL2, CD24, DSCAML1, CASZ1, ZNF141, PPP1R12A, ABO, SYTL3, CLIC4, STK24, CYB5A, MGAT5, ERBB4, ATF3, WDR72, ESYT2, CNTLN, GLUD1, CNN3, GAREM1, PLCL1, HOOK3, VPS41, RIMBP2, PDE9A, DUSP16, ASAP1, RASSF6, VPS37B, PAPPA2, CALD1, DOP1B, DOCK11, DOCK7, IMMP2L, GIT2, CACNA1D, ROCK1, PSD3, YBX3, UTRN, SLC20A2, ARHGEF28, HOXB3, UNC13C, FAM20A, RALBP1, ARHGAP24, TSPAN5, SCIN, MSR1, CHIC2, DLGAP4, TLE1, STX12, ST14, ARFGAP3, SH3TC1, ALPK2, BANP, LYPLAL1, SUSD1, NPAS3, FOXN3, HSPG2, SLC7A1, MTMR3, DNM2, KIF13B, CMSS1, MGST3, MCTP1, GRB2, POR, SOX4, EMX2, SNX24, CMIP, CRISPLD2, RCAN1, ZPLD1, SMURF1, HKDC1, RREB1, RBPMS, GOLPH3, PRKAG2, APBB2, PCDH7, F11R, FOS, PGCKA1, RAB11FIP2, ANTXR1, XPR1, VWA8, TGFBR2, LYPD6B, ADGRF1, SNAPC1, CCDC88A, SAMD4A, NLGN1, NFAT5, HUNK, LRRC1, ATP8A1, SKIL, NR4A1, SLIT3, SEMA3C, PFKP, RCAN2, RALGPS1, CLSTN2, CLIP1, SULF2, EBF1, TNFAIP2, SGMS1, HOOK2, PTPN1, ANXA3, MTUS1, ADAM10, SMAD2, KRT18, HIPK3, FRAS1, DAPK1, UGCG, KCP, TWSG1, HOXD10, STIM1, CCDC12, TANGO6, NRIP1, MBNL1, PITPNC1, GRB10, NEXMIF, BZW2, PPP2R3A, PTAR1, RAB11FIP1, TRIO, VCL, PLCB4, TBL1X, OXR1, ARHGEF38, CYTH1, COL8A1, ACVR1, MCC, TXNIP, SLC35F5, PLCE1, ACTR3, SDC2, MALT1, FAAH2, GCNT2, COL5A2, ARHGAP6, COL4A2, HSD11B2, DLG1, NR3C2, KCNIP4, ABCC3, ABTB2, RHOBTB1, ABI3BP, STK32B, AUTS2, KCNJ3, SLC8A1, ERO1A, CPEB2, SEMA6A, LTBP1, SYK, SCNN1G, CREM, ASAP2, JARID2, POU3F3, RAPGEF5, DNM3, SUPT3H, KSR2, PAPLN, SLC16A12, MYO9A, RAB1A, NFKB1, ABR, PDE3A, SMARCA2, ESRRG, FUS, UGT2B7, PDE8B, CAMK1D, UBE2H, DIAPH2, AOPEP, GPC5, TBX2, PBX1, RASGRF2, SIMC1, LARGE1, PTPN3, ACOT11, ARL17B, KLHL29, MAPK14, VGLL4, ATP13A3, KITLG, DAB1, SBNO2, FAM110B, CDC42BPA, TCF4, TCF25, PICALM, MYO1E, NOTCH2, MAGI1, CCDC14, NOX4, NLK, SMAD3, PTH1R, TIMP3, RASAL2, GATA3, MEIS2, FYB2, MICAL3, ADCY9, ARNT2, FAM20C, IL1RAPL1, PLEKHA6, SCN3A, SGIP1, RAP1B, GPRIN3, CD55, MRPL33, LHX1, MAL2, DRC11, RALGPS2, UBAC2, DMGDH, AFF1, MTHFD1L, TPST1, NBEA, KIF21A, ZNF532, DMXL2, MUC20, PISD, CAB39, NEK1, TACSTD2, RUSC2, LRRFIP1, AGBL4, GALNT2, CD2AP, FANCC, MPPED2, BMP2K, RSU1, OSBPL9, RFTN1, IL18, NTN4, PKM, MPDZ, SOBP, PHLDB1, ATP6V0A1, MEF2A, ROR2, MYCBP2, RALA, TGFBR3, TGFBR1, SNX2, RBPJ, RNF13, MYO9B, TRPV4, TLE2, IGFBP7, MYLK, PARD3, LMCD1, PLEKHA8, RNF24, ABCC4, ACSM2A, TBC1D4, GIPC1, MYO15B, STT3B, PDE10A, RAB8B, RBFOX1, RASGRP1, ITGB8, PRKCA, LPP, STK33, PARP8, SFXN5, NFIA, TRPC1, LDHA, ANXA1, EEIG1, BCKDHB, DCUN1D4, RHEB, SEMA3B, PGK1, CARMIL1, SEPTIN11, PLPP1, GPRC5A, PABPC4, MYOF, GSE1, PLEC, STS, GRAMD2B, PRUNE2, HIVEP3, MAP7, PBX3, RALYL, PELI2, PAPSS2, ICA1, ARHGEF10L, DSE, TMEM245, DPYD, FRMD3, HOMER1, AQP2, AAGAB, FMNL2, CACNA2D3, WWC1, ELMO1, ABCC5, SLC25A29, KANK1, NASP, MCU, EVA1C, TTC39B, CCN1, GPCPD1, INTS10, HGSNAT, ZNF608, ATP1B3, FUT8, TNS3, UBE2W, RERG, ASTN2, ELOVL5, EFNA5, ITPR1, PLSCR4, BTBD9, SCCPDH, PDE1C, PCED1B, MAST4, TC2N, PDE4D, EPB41L2, CHRM3, KCNT2, PTER, SH3D19, KLHL5, PTPRO, CDH2, BACE2, LYST, SLC9A2, DMD, USP31, PDE3B, TRPS1, PHACTR1, FNDC3A, ANXA11, LGALS3, CERS6, CDH1, OXSR1, SNTB2, AQP3, SLC12A1, TRAPPC9, PDE5A, TPD52L1, MYH14, SLC14A2, SGCE, GRB14, STK38, MAP3K14, LYN, CDC14A, ATF6, GULP1, KCNK1, SLC4A4, PLEKHG1, MTR, PAQR5, MYO3B, FILIP1L, IGF2R, PPARG, SLC44A1, PALM2AKAP2, MSRB3, MYO5A, LRRK2, ACACB, SLC2A13, RAPGEF1, SCN2A, FGF13, RASAL1, CRYBG1, FGFR1, CMYA5, IGF2BP2, ARID5B, RALGAPA2, ZNF10, WWC2, RFX2, OSBPL8, USP36, PARD3B, GSN, SP100, ESR1, CYFIP2, S100A6, SLC4A7, CDH16, PRKCI, GLIS3, RETREG1, MYO6, SPAG16, BICC1, MID1, SLC3A1, FERMT2, TNS1, BAIAP2L1, WIPF1, FSTL1, ABLIM1, ZHX2, CD44, SAMD12, SCNN1A, CHPT1, MAP3K5, TPM4, PELI1, ANKH, DDAH1, THBS1, PGGHG, CASR, FGF14, EHF, ZNF280D, HOXD3, MROH7, LIMA1, AHI1, PLXDC2, TRPM7, SKI, CATSPERB, FLNA, ZFPM2, RBMS3, NDRG1, PEAK1, AP1S3, CPAMD8, ACTR3C, NR3C1, MACF1, SEMA4B, HK1, MAPK10, PIM3, SLIT2, MCF2L, LTBP3, PTGER3, CGNL1, DLG2, LCORL, MPZL2, CNTN3, TPK1, NCKAP5, ACSS3, FAM107B, SLC2A3, EXT1, SRGAP3, SUSD6, PRICKLE1, SPP1, CDK6, ASPH, SGK2, PCSK5, ACADVL, HNF1B, NRG1, NNMT, PLA2R1, FOXO3, DLC1, RHOA, ANKRD13A, NFKBIZ, SIK2, NCALD, ENO1, ACADL, IKZF2, NFX1, PLCB1, KIZ, COL4A5, CHD2, CELF2, MINDY2, STXBP5, EPHA7, MYO10, BLNK, PPP3CA, KLF6, NXN, DENND1A, FBXL7, LRCH1, MB21D2, SGPP1, DSTN, AFF3, SLC23A2, ACSM3, RAP1A, PTK2, CORO1C, SOX5, AASS, MAPK8, RHOQ, RAB11FIP3, P3H2, CLEC16A, DOT1L, PTBP3, CAMTA1, EGR1, HDAC4, SULF1, PAX8, ANKS1B, WDR44, NUMB, TACC1, GALNT14, STAT1, SIM1, ATF7IP, KIF26B, RBMS1, AHR, PDE7B, DOCK8, MCCC1, ERC1, PARD6B, STAT3, SDK1, CRIM1, SORBS1, ACTN4, FLNB, PAX2, ZC3H12C, KCNMB2, OSMR, DCUN1D1, SEMA5A, INPP4B, EYA3, DENND5A, ZMIZ1, NAP1L1, SPRED1, FER, TACC2, SYNE2, ATXN1, RNPC3, SLC38A1, CCN2, MED13L, BCL2, OSBPL10, RNF149, DIP2C, METAP2, HS6ST3, VEPH1, L3MBTL4, DST, ZFP36, ITGA1, STAT5B, EVL, CSGALNACT1, ASXL1, HIVEP1, FIGN, PPFIBP1, CCSER1, FREM1, HIP1, LIMCH1, KIFC3, PTGR1, ADK, PAPPA, KCNQ1, JADE1, PIK3R1, SNX30, CBLB, TRPM3, MLLT3, ARHGAP26, FRY, VAV2, SEPTIN9, CPQ, ZNF331, SSBP2, C2CD5, MUC1, CABLES1, CHSY1, MAP4K4, SRGAP1, PKP4, ROBO2, RAI1, PTPN14, COL4A1, RANBP2, OSBPL1A, UTY, TOP6BL, IL6ST, ZFX, BICDL1, HDAC9, EPB41L3, LIMS1, CCND3, PARVA, NEDD9, TMEM117, JAZF1, BICRAL, BIRC3, TCF7L1, SLC49A4, OGT, ZNF98, EEA1, RBMS2, EPC1, PTP4A2, SVIL, SH3GL2, ERGIC1, ARHGAP35, PLCL2, COL12A1, SPOP, FAM13A, MAML2, DTNB, RGL3, WLS, MBOAT2, NCOA7, CADPS2, SGCD, EMP1, GPRC5C, TSHZ2, GALNT10, PTPN13, PRICKLE2, EXOC6, IL1RAPL2, SNRNP70, FXYD2, PCGF5, XYLT1, PALLD, SPART, FCHSD2, GSK3B, ATM, SLC2A9, SMURF2, BACH1, UBE2E2, SLC11A2, EPAS1, HIP1R, RBBP8, CDC42BPB, INPP4A, HS6ST1, TPM1, OSBPL3, STAM, SIK3, KIAA1217, ARHGAP10, NEGR1, PIGR, FRMD4B, TENT4B, ARHGAP44, DIP2B, PIP4K2A, SLC16A10, STARD13, DEPTOR, HPCAL1, PFKFB3, MOB1B, CLCN3, TRA2B, CNKSR3, BAZ1A, SON, KIRREL1, COBLL1, TANC2, MTSS1, NCOR2, CNTN4, QTMAN, RBM47, PATJ, RPH3AL, NEDD4, EIF2AK3, PROM1, ENAH, ANKRD44, DISC1, BBOX1, BCL2L1, KIF13A, NPEPPS, PDE1A, WSB1, DTNA, NAALADL2, COL4A4, CYRIB, COBL, SPAG9, CDH6, ST6GAL1, TP53BP2, CFLAR, GPR39, FKBP5, SLC1A1, SNAP25, KCNC4, KAZN, NELFA, ENTREP2, PRDM16, IQGAP2, MAP4K5, GSAP, EPCAM, AKAP12, FHL2, ZNF462, FNBP1, ALCAM, CTNNB1, ABCB1, CREB3L2, LITAF, FNIP1, ELF3, SCNN1B, WFDC2, TBC1D9, ENPEP, LDLRAD4, PDGFC, TOX3, SHANK2, TLE4, SECISBP2L, SKAP1, DOK6, ANK3, TJP1, LDB2, RRBP1, ARL15, PDLIM5, CLDN1, TMTC2, RAD51B, EHBP1, LLGL2, NRCAM, LHFPL6, PDE7A, PRKAR1A, IQCJ-SCHIP1, TMEM51, BMPR1B, DGKH, CREB5, HMGB1, LRP1B, SPIRE1, DOCK4, MYO1B

Column: 41467_2022_34255_MOESM5_ESM.xlsx-ICA-Unnamed_0
Caption: Supplementary Data 2
Genes (1133): RUSC2, SREK1, SLC1A1, DIP2C, PELI2, MYOF, TRHDE, LUZP1, TMCO4, OSBPL10, ZNF83, FBXW11, PTPN21, TMTC2, NRG3, ULK4, TCF4, NOTCH2, EPB41L2, CELSR1, IQCJ-SCHIP1, ATP1A1, SLC25A37, ASXL1, NHSL1, GLDC, SLIT3, GABARAPL1, PIK3CB, TDRP, IMMP2L, STK38L, ELF1, FRK, ELOVL5, PACS1, DLGAP1, JAG1, SLC4A9, PRRG1, PRKCE, DNM3, NAMPT, FRMD4B, SEMA3C, CFI, ST8SIA6, ST14, GALNT18, SGCE, PDE1A, ZEB1, ZER1, EML2, CHL1, BBS9, TANC1, LAMC1, ADAMTSL1, GPRIN3, PLEKHA8, CSGALNACT1, HADHB, BACH2, AUTS2, TFEB, PRELID2, KCNIP4, MBOAT2, DAPK1, DSG2, HIP1R, ADAM22, SPP1, MSR1, MTR, CCDC148, TRMT11, HIVEP3, MAGI2, STARD13, ZSWIM5, ABI3BP, DISP1, PCED1B, TMLHE, NOX4, PRKCI, PPP1CB, MAP7, THSD7A, ITGA1, RNF169, PRKN, HIP1, PPP2R5A, CMYA5, RERE, PTPN14, MOB3B, GOLGA8A, EPAS1, ICA1, HECTD1, TMEM116, PON2, LDB2, NFAT5, LRP2, RNF38, RRBP1, PPIL2, SULF1, PAWR, ARHGAP29, HPCAL1, ACSL1, DMXL2, INSR, ACER3, DNAH7, LIPH, ASPH, GAB1, ERBB2, CUEDC1, SMURF1, CACNB2, BAIAP2L1, WDPCP, ARHGAP18, SLC5A3, CASZ1, CNTNAP5, ABTB2, KCNJ3, MPC1, PLEKHA5, SIK2, EGFR, ALDH1A2, ATL2, CEP112, DIPK1A, VWA5B1, SLC4A7, CRIM1, SLC16A7, CLMN, SPAG17, TMEM65, HIPK3, TIAM2, ATP11C, MARCHF1, PRKX, SUGCT, SPIRE1, AGAP1, SNX30, CFAP69, STAC2, TMTC1, SAMD5, PDLIM5, MBNL1, ACACB, MYRIP, ADGRL2, SEMA6A, ARNT2, VAT1L, CHIC2, TLE5, ESRRA, WDR72, EXT1, PRUNE2, SYK, PPFIBP1, WWC2, GRAMD2B, GPAT3, ERBB4, PTPRJ, PAX8, MCCC1, GIGYF2, APP, MYLK, ACSL4, HRH1, NTN4, TNFRSF19, CA8, FHIP1A, ASXL3, ABCA10, PKD2, CLYBL, S100A6, SH2D4A, LRMDA, ANKS1A, TSC22D1, SPATS2L, CDH1, SOX5, TMEM232, ADGRF1, GNGT1, CPT1A, CLSTN2, LPIN2, STK3, MTOR, MAST4, ARFGEF2, SVOPL, EFNA5, CREB5, LDLRAD4, CAMK1D, PISD, CPNE8, SP100, FAM13B, KIF21A, CACNA2D3, CDH2, B4GALT1, FOXN3, OSBPL3, ZNF608, DNAJC1, CPVL, PDE7A, BNC2, CTDSPL, HS6ST3, ST3GAL1, DDAH1, ADAM9, MBP, CASK, IL18, HSD17B4, ESRRG, CAMKMT, LRCH1, MAP3K3, AIF1L, WLS, ATP13A3, MVB12B, GLCCI1, GRHL2, UBL3, MBNL2, FOXO1, AKAP13, ITGB6, PTH1R, CCPG1, HLA-A, CGNL1, NR1H4, UBR3, TRIO, MRPL1, ANO4, APBB2, FRMD4A, TLE4, DRAM1, FBN3, TFCP2L1, RNF130, TANK, PRDM16, HIVEP2, TTC28, CYTH1, STK17A, TMEM101, LMO7, PDE10A, HACD3, AQP6, ZNF420, PTPN1, ELF2, ADGRF5, FAM20C, RGL3, RAB40B, NRP1, LITAF, MYO6, SPPL3, NR3C1, ABCC3, ATP9A, SEPTIN9, PTPRG, PROM1, ALG13, MUC1, KIFC3, GPC6, CPPED1, DOT1L, ARHGAP42, LRRIQ1, TNFAIP2, DGKI, MAP4K3, GALNT11, ITGA3, LMCD1, ARSJ, KITLG, MSRB3, RAPGEF5, CLEC16A, PLEKHA1, SLC16A5, STOX2, EGR1, ADGRA3, AHR, ITFG1, FNIP2, WBP1L, KIRREL1, KDM7A, RNF19A, TACC1, THRB, SYNE2, HLA-B, DAP, FOXO3, ATP6AP2, PTPRM, SRGAP3, GAK, PER1, LSAMP, ELOVL7, ROBO1, MAP3K5, UTY, COL27A1, GSE1, AMFR, ZNF208, SCAPER, NTN1, ATP6V0D2, CARS1, STRBP, PTPRD, CCDC14, FAM120B, FHL2, LMNA, GPHN, P3H2, CCN1, NRDC, CLIP1, FAM171A1, DEPTOR, CCN2, CCDC146, FERMT2, NDRG1, SDK1, CA12, DGKH, KANK1, NPAS2, HIPK2, SLC38A1, IVNS1ABP, ZNRF3, EBF1, RALYL, TSPAN14, STAP1, EVA1C, TMEM117, ESYT2, GPI, NHS, SRGAP1, SKAP1, MPPED2, TEAD1, ZNF532, SQSTM1, IFNAR2, QTMAN, PLCB1, AOPEP, FNBP1L, FRMD3, ANKRD36C, ITGB8, CNTN4, PHF14, NRIP1, PPP3CA, PITPNC1, SKIL, IQSEC1, TGFBR3, SSH2, RCAN2, RNMT, KCNJ16, PEAK1, MYO3B, FHOD3, ANKRD44, CADPS2, GMPR, PDE1C, TNS3, PLXDC2, PELI1, TP53BP2, NFKBIZ, LEF1, JAZF1, NASP, STPG2, ANXA4, UBASH3B, RAI14, CRLS1, SNTB2, AHCYL2, IGFBP5, BICD1, TOP6BL, AFF1, ERO1A, KCNC4, RRAS2, SHROOM2, ULK1, KIF3B, EFHD1, RFX3, PTH2R, CCND3, RASA2, SPOPL, CAMTA1, NFIB, PCNX4, DIP2B, COL24A1, PIK3C2G, FARP1, MOB1B, CLCN5, PDGFC, ARID5B, ACO2, MAML2, CD9, DSP, RAB31, SLC2A13, STAT3, TENT4B, CERS4, IRF3, RHOBTB1, PDE3A, WDFY2, ARHGEF10, TRABD2B, ZEB2, AKAP12, TBXAS1, TBC1D16, SYNRG, KIAA1671, GNG12, SLCO3A1, STRN, DIAPH2, SSBP3, SMYD3, NEDD4L, ETV6, ATP11A, SPRED2, PCSK5, MROH1, MBOAT1, KIZ, NCEH1, ETS1, GNAI1, TTC39B, ENTREP2, NEGR1, UACA, SETBP1, ERRFI1, NR4A1, PHACTR1, DOCK10, ANXA2, KCNT2, MLLT6, MOK, TMEM213, L3MBTL4, GAS6, MRPS5, PSD3, NSUN7, PLCH1, MYO9B, MYH9, CREB3L2, CRISPLD2, HOXB3, SPAG9, ATP6V0A4, SHROOM4, SF3B1, EXOC4, RNF145, CD44, HIBADH, SYTL2, CELF2, TRPM3, FGFR2, HSPG2, DDX5, DACH1, CNKSR3, UGT8, DSTN, PDZD2, NPAS3, LATS2, CAMK2N1, TNC, NNMT, RNF152, KLHL13, PPP2R5E, DCDC2, PRICKLE2, MYO1E, COL18A1, MGAT4A, ATP1B1, PRLR, ANTXR1, ABO, TNFSF10, MAGI1, MAGI3, NFIA, CRYBG3, OGDH, CALD1, PRKACB, RPS6KA2, PPP1R12A, SORBS1, ABLIM1, UGT2B7, LONRF1, LHFPL6, ADAMTSL3, DOCK1, TRIM2, UAP1, SYNE1, CCSER1, LENG8, PLCG2, SNTB1, TPM4, PPARGC1A, GRB14, PBX1, TMEM259, COL8A1, PRKAA2, FIGN, ENAH, LRRK2, TNS1, SLC20A2, ADIPOR2, SNED1, SSBP2, MALT1, PLPP1, TNFRSF21, DMD, ANKRD26, ACTR3C, GOLGA2, MCTP2, PAPPA, CBLB, COL12A1, CCDC30, KIF16B, ATF3, C12orf75, TACC2, MMP7, B4GALT5, ZFPM2, THBS1, MARK1, NAP1L4, PDE7B, KCNQ1, SORL1, CACNA2D1, DMRT2, TGFBR2, NBEA, TFRC, DHRS3, SREBF2, NHLRC2, SRSF5, GLS, OGDHL, ATP2C1, CMTM4, FYB2, STIM1, OPA3, ITGB5, SLX4IP, MICAL3, NAP1L1, SIM1, SLC4A4, AKAP9, IFT88, PNISR, CAMSAP2, PAX2, COBLL1, ZNF626, ANKRD6, PDLIM1, TSPAN5, LNX1, FGD6, ABCC5, MYO1B, FILIP1L, MED13L, RBFOX1, TNFAIP8, TOX, RBMS3, HMBOX1, AGBL4, CFTR, ARHGAP35, PCDH9, FOXP2, SLC16A12, NEK11, KCNK1, BLNK, MSN, CEP170, SLC43A2, KIF13B, HOMER1, VPS37B, CLNK, TIMP3, PLEKHG1, SH3D19, CDH6, ADAMTS9, BICC1, LONRF2, GCNT2, DSCAML1, NCOR1, PLEKHB2, BMP2K, MAL, ZSWIM6, DEPDC5, KIF1B, SIPA1L1, SKI, MYH14, SBF2, CTTNBP2, CPEB3, USP22, ANO6, RHBDD1, ADAMTS18, PLCL1, TMC4, PLCL2, CRTC1, AGFG1, MAN1C1, FCHSD2, DLC1, VAPA, FGF14, BACE2, PHACTR2, TMPRSS2, ILF3, DYNC2LI1, AKAP8L, RETREG1, NEDD9, USP31, EPS8, PPFIBP2, YAF2, TRPC1, TXNIP, LIN7A, UBE2E2, ROBO2, PPM1L, FYB1, PAM, CAPN2, ZNF462, UGCG, DPY19L2, CDK17, RALGPS1, DCDC1, PTGER3, TMEM181, CDC42BPB, ANK2, KIAA0825, DNAJC3, CLASP1, SUSD1, LIMCH1, PARD3, CD24, MYH10, NRXN3, NR3C2, CFLAR, TMEM14B, CACNA1D, SGPP2, FRY, FUT8, CYS1, PDE5A, GRIP1, TGFBR1, SLC2A3, FRAS1, FNDC3A, CASR, HYDIN, DDR1, ARRDC3, PAFAH1B1, MYO19, LRP1B, ACSM3, EMP1, LGR4, RASAL2, BDKRB2, GALNT17, COL9A2, ABCB1, NHSL3, RNF150, TPK1, DAB2IP, RUNX1, INPP4B, WDFY3, ARB2A, YBX3, ZCCHC14, TBC1D1, SVIL, KCNJ15, CPEB2, SLC38A2, RALGPS2, NRCAM, CTNNB1, NXPH2, HERC4, CPEB4, USP9Y, SHROOM3, ERC2, MPP7, PTBP3, VCL, WDR45B, SLC60A2, CHD1, RHBG, DOCK11, HADHA, SYT17, SWAP70, MET, EHBP1, PRICKLE1, TMEM163, ANKS1B, ZMPSTE24, WWC1, NALF1, PLA2R1, TBC1D4, ADAM10, PXK, CPM, ZFP36L1, ARL15, ABCC4, SH3BP4, MITF, SCML1, AFAP1, AFF3, NEMF, VMP1, KLF12, ATP6V1C2, AEBP2, MEIS2, BCL2L1, ITGB1, TSHZ2, PARD3B, MTSS1, KDM4B, SGIP1, NPC1, PPME1, LIMS1, CRY1, DOCK9, GPC5, RCAN1, COL4A3, ZBTB4, DPH6, ROR1, PLSCR1, FNDC3B, TPD52, EPHA7, SLC22A15, PTPN12, SLC35F3, EEA1, GSPT1, MAP3K13, CD55, ABCA5, ATP6V1A, PTEN, ZNF331, KIT, TPM1, BCL2L13, TSC22D2, PRKD1, RASSF8, SPRED1, GPD2, CRYL1, SPTBN2, GDA, ITPR1, FBXO21, RSU1, CNTLN, MPDZ, EYA4, CLCNKB, TACSTD2, KSR2, DDX52, FGD4, SLC14A2, SAMD12, SPTLC2, SLC8A1, SAMD4A, FREM1, SESTD1, LARGE1, ZDHHC3, NSUN6, EGLN1, PFKP, TBC1D8, SCNN1A, MRPS6, GALNT7, COL4A5, RERG, KALRN, KIDINS220, GOT1, CAMK2D, ARMC9, HKDC1, KLHL5, RARB, RBMS1, KIF26B, TLE2, HDAC9, AP1S3, FBXL7, GPCPD1, DCBLD2, ACSM2A, DYNC2H1, PDZRN3, ST3GAL6, ATP6V1H, CDK14, MAP3K14, ITIH5, RBMS2, AMOTL1, TMEM87A, ZHX3, RAD51B, JADE3, HGD, MYO10, ITGA6, JUP, KCTD8, RALGAPA2, LIFR, FAAH2, PLEKHH2, COL5A2, TMEM178B, ATP6V0A1, CLDN7, SCIN, RAD54L2, KLF7, CPAMD8, IGFBP7, OSMR, ACTN4, GALNT14, TCF25, NINL, ASAP2, RABEP1, VCAN, CABLES1, DLG2, GALNT10, SHANK2, PLOD2, SLC45A4, WDR27, WWP1, DOCK8, ARHGAP26, SUSD6, PHLPP1, FAM20A, TNIK, TFPI, FOXP1, AASS, CORO1C, EPB41L3, TOX3, KIAA1328, BMPR1B, FOS, TMEM51, STK33, EPCAM, ARHGAP8, SLIT2, KAZN, MEF2A, ARHGAP24, SOX6, CLCNKA, PNN, CDYL2, TENM3, PNPLA8, CAB39, FAT1, MEGF9, MCF2L, ATP1B3, GHR, SLC22A23, PALLD, MUC20, SGMS1, SLC26A7, DPYD, NCOA7, LGALS3, SPATA13, FGFR1, KLHL29, ITPR2, GULP1, TSPAN9, UTRN, NXN, PKHD1, DGLUCY, THSD4, ZBTB20, ACTN1, FAM169A, TLN2, ROCK2, PALM2AKAP2, PIP4K2A, RNF144B, ELP3, ARHGAP10, MAML3, CEP85L, RHEX, HSPA12A, REV1, DIAPH1, EXOSC7, SORBS2, MRPL33, MID1, MRTFA, CCNI, MFHAS1, UHMK1, DTNA, ANKRD36, FOSL2, CERS6, UST, SULT1C2, PAPPA2, SLC12A1, ANXA1, TJP1, PACRG, ZDHHC14, ARHGEF28, FBXO34, DAB1, MSI2, ASAP1, SINHCAF, SH3TC1, SEMA5A, BBOX1, SNRK, CLIC4, STAT6, ADAMTS3, COL4A1, CHSY1, RAP1GAP2, WASHC3, PKP4, RFX2, FKBP5, STK32B, EIPR1, CADM1, NFIC, NLGN1, WWTR1, LIMA1, PPARG, SGK2, DSE, DENR, CDK6, NNT, TNFRSF11B, RUFY3, INPP4A, LLGL2, CPSF6, ELL2, SHOC1, CACNA1C, PRAG1, COL4A2, TULP4, GBE1, TBC1D14
